Paper: PMC2882878
Gene lists read by software from the paper's tables and supplementary files (Rummagene). Names were converted to human gene symbols, whatever the organism studied; row order is not kept.

Column: v1.xml-Table_3-Gene
Genes (13): DCN, TLR4, MMP1, IL6, ITPR2, ITGB6, SFTPD, ITGAV, DEFB1, MBL2, GSTP1, MMP12, VDR

Column: v1.xml-Table_3-Gene_1
Genes (12): ELANE, AZU1, SERPINA3, ADAM33, IL4R, CRHR1, IL11, MMP9, PHF11, TGFB1, SERPINA1, SLPI
